Paper: PMC11760557
Source: Rummagene, which extracts columns of genes from supplementary tables. Genes are given as human symbols even where the study used another organism, and not in the table's order.

Column: pone.0315743.s002.xlsx-Table_S4-Unnamed_2
Genes (823): MYO1B, TGM2, SMPD1, PTPRC, LDHA, GBP6, APOA4, ALDH3B1, SLC44A1, DSG1, ACTN4, CAP1, DYNLL2, EFNA1, MYH9, DPYD, RAB7A, KPNB1, RAB8A, CAPS, PSMB8, PROS1, BSG, SLC34A2, ARHGAP18, TKT, VASP, C8A, CPB2, ACTC1, NASP, C1S, NUP210L, PTK7, A1BG, LY6G6C, C6, F12, ATP5F1A, SYTL2, CCT2, HEG1, LRP2, NRP1, CTSS, GNA11, C5, RAB1A, PPL, ENPP3, PCBP1, CHI3L1, MME, RPS8, CNDP2, KRT39, SNX5, MAN2B1, ITGA7, FREM2, CST3, GPRC5A, PEBP1, CD81, BST2, GGT1, ATRN, PSMB4, APRT, ITCH, GPD1L, FGR, SEPTIN7, NHERF2, FTL, RAN, PLG, HSP90B1, SEC14L2, COL4A1, DERA, GSR, DNM2, CAND1, GNB1, ECM1, MGAM, SNX2, SPARC, LUM, LRG1, SPP1, SOD3, KIF5C, TCN1, PSMB2, EHD1, SEPTIN9, CAPN2, CTSB, CALM3, AHNAK, CAPZB, GART, C1R, MMP9, SELL, PSMC6, ARPC1B, PSAP, LAMP3, YES1, RPL27A, SLK, SERPINF2, ROS1, TUBA1A, F10, KRAS, CFI, DPYSL2, PITPNA, PSMB10, SIGLEC1, ABI1, KLKB1, NSF, XPO1, MAPK3, TMC5, ATP6V1B2, PROM1, S100A8, ADGRF5, MYL6, KRT15, CFP, MUC1, PALS1, MYOF, BCHE, GMDS, GNAQ, RAB5A, LDLRAD1, HBB, PACSIN3, KIF5B, DYNC1H1, RPS3, ITGAX, BAX, APOD, LCN2, LTA4H, ACE, A2M, CACNA2D2, VDAC2, MBL2, FETUB, VNN1, ITGB6, GOLM1, SLC1A5, CAPZA2, CAVIN1, SYTL1, B2M, PSMA3, KRT83, VCL, GNG10, CFD, VTA1, DUOX1, CYB5A, RAB10, FABP5, H2BC26, TXNRD1, CD82, LAMC1, CD151, ITIH2, RP2, LDHB, AHCY, FBP1, EPCAM, ARSA, PYCR3, EFEMP1, GLIPR2, QSOX1, TMC4, SCN2A, CHMP6, TUBA4A, LAMP2, WDR1, CPNE1, ATP1B3, OLR1, ARRDC1, SFTPA1, LRP1, TCP1, CAPN5, PLEC, PSMA6, VCAN, APOA1, ACTR3, RAB35, UGGT1, DCXR, ADAM10, PLBD2, IL1RN, YWHAE, VPS35, PTGR1, ITGB1, PPIA, ACLY, MVB12A, AQP5, ITGAL, CD44, CRISP2, PRKCSH, RHOC, HSPA5, LCP1, LGALS1, LDLR, VTCN1, MFAP4, DUOX2, HSPA2, CACNA2D1, TSN, COPE, NPEPPS, CKB, TKFC, CELA1, CHIT1, RECK, USP5, PGD, SLC44A2, VMO1, GFPT1, CORO1C, ARHGDIA, KRT1, HEXA, PRDX2, EIF4A1, KRT7, FOLR1, ANXA5, FTH1, ST13, FLII, SERPIND1, PRDX5, LYN, RETN, AKR1B1, CCT7, ALDH1A1, PGAM1, GNAI1, PDXDC1, WARS1, PPP2R1A, MTHFD1, C7, PSMC2, FCGBP, CADM1, TMSB4X, MYO1D, HPX, CHMP2B, APOE, S100A11, CCT8, GSTO1, ATP1A1, COL6A1, APOH, IQGAP1, RAB1B, ACTB, CHST4, TUBB, PCYOX1, B4GALT1, EVPL, MAL2, EPS8, RAB2A, CLU, SPTAN1, SH3BGRL3, AK1, BCAM, GNAS, ITIH1, PRDX1, ENO1, GC, HSP90AB1, SORT1, SHANK2, SERPINE2, AXL, MPO, RAB13, CD6, CRP, CAPG, SLC3A2, KIAA1549, FRK, CHMP5, G6PC1, AGER, TFF3, ATIC, VILL, HPRT1, FER1L6, TLN1, ADH5, TAOK1, CRYM, CPN1, CPN2, PCBP2, AHSG, AZGP1, SERPINA3, FGFBP1, ITGAM, FGB, RDX, APOM, PRDX6, TF, HLA-DMB, AGRN, VIM, RAP1B, CLIC1, CD55, CDH6, PIGR, CD36, SPINK9, HSP90AA1, GPM6A, VCP, DNPEP, CTSZ, NECTIN2, CD109, PSMB6, DKK3, S100A4, TUBB4B, FLNB, SELENBP1, PFKP, SRI, S100P, LGALS3, TGFBR2, RALA, STAT1, RAB8B, GNG5, ANXA6, EEF2, CD47, F13A1, PAM, PSMA4, H6PD, HSPA1A, GALNT6, RAB18, PFKL, ACTR1A, TRAF2, HSPA8, RIGI, RPS2, MVP, PTPN13, GYG1, UBA1, TPP1, SERPINA6, C1QB, G6PD, MRC2, MINPP1, ALDOC, TGFBI, OAS3, CD5, ITGAE, ACTN1, EFR3A, LYZ, ATP6V1H, IGF2R, COPG1, PRKAR2A, PDCD6IP, MATN3, PSMD5, STK26, NPC2, PLOD1, ILK, CPNE3, RPS5, ABR, GPRC5C, CD163, CHMP1B, RAB14, SNAP23, FCER1G, STX7, DPP4, RPL7A, SNCG, ANXA4, SLC5A1, C9, PLA2G7, NIBAN2, ADIPOQ, ATP13A5, SERPINA10, CHMP4B, H2AC19, MUC16, SFTPD, RARS1, NAPA, RPL14, COL6A3, ADGRE1, SFTPC, ACTBL2, ANXA3, CP, ATP1B1, CMPK2, ANXA7, TTC38, MRC1, KNG1, AP2M1, CHMP1A, PRSS8, ENPP6, CAPN1, VDAC1, SUSD2, DSP, NIBAN1, AKR1C3, EGFR, GSN, MDH1, PGK1, PSMC5, CFH, HSPG2, LAMP1, ITM2B, PI4KA, PDZK1, RPL4, HSPB1, PSME1, HABP2, KRT85, QSOX2, CLIC3, YJU2B, PSMB9, VTN, PLTP, RPS27A, PTX3, LTBP4, ALPL, HBA2, GNA14, PFN1, ACTR1B, PSMD2, RRAS, ACTG1, TMPRSS2, FASN, ANXA11, PRTN3, GPX2, JCHAIN, RHOG, CSF1R, AQP1, NECTIN3, CFL1, DARS1, TTR, TBCD, ANO6, EFEMP2, CLTC, RAB3A, SERPINB1, STMND1, PLS1, CALR, SPINT1, ATP11A, C2, BPIFA2, IDH1, RHOA, FAM185A, TXN, GPX3, CDC42, BAIAP2L1, RPL7, VPS4A, STXBP2, ATP5F1B, NOTCH2, PATJ, TAGLN2, CCL26, CYFIP2, GLUL, CC2D1A, GAS6, SFTPB, TSG101, POSTN, RPS4X, CFB, CD2AP, RPS3A, YWHAZ, ALCAM, RAP2B, CHMP3, GPLD1, APOA2, CCT3, FCN3, FN1, PGLS, RAC1, ITGB7, ANXA1, GDI2, FGA, RBP4, CYP2F1, ATP2B1, TSPAN8, KRT33B, STEAP4, ANPEP, C8B, COL6A2, BROX, GNA13, SOD1, PEPD, STX3, CD14, LAP3, SHH, BLVRB, CLIC5, ARHGAP39, PARK7, ITGA5, IL1RAP, PACSIN2, ARPC1A, ATP6V1A, TFRC, PLIN3, GRN, AP2B1, SHMT1, CTSD, RPS11, LTF, MYH14, PSMA5, ARHGAP45, SAA1, RARRES1, EPX, PSMB3, RPL18, ANXA2, APOB, ABHD14B, PFN2, VPS4B, CLEC3B, DSTN, PLBD1, UGP2, VAT1, PLS3, RAB5B, HK3, CNP, MSN, BANF1, BASP1, CCT4, SDCBP, GK, ADGRE3, CD48, OLFM4, FLOT1, CPNE2, SLC11A2, CPVL, BAIAP2, APOC3, AFM, ALDH16A1, NAPSA, EZR, SERPINC1, ITIH4, ASS1, MUC5AC, RALB, EHD2, PKM, PSMA1, DPYS, C3, PSMA2, DUOXA1, PSMA7, AGT, PSME2, STX11, MYO1C, PSMB1, CAPNS1, LASP1, COL4A2, NME2, HCK, JUP, B4GAT1, TYMP, MARCO, IGSF8, ATP6V0A1, ASL, S100A9, CCT6A, FMO3, RRAS2, C6orf132, ALB, LURAP1, ITGB2, PYGL, HRG, CDH1, PDCD6, YWHAG, SERPINF1, CYP2B6, TALDO1, ALDOA, KRT38, CIB1, FMO1, EHD4, RAB11A, GANAB, ICAM1, ALDH1L1, F11R, TOLLIP, GPI, CORO1A, VNN2, PEF1, GUSB, AP1B1, STX4, PROC, NHERF1, CORO1B, HLA-DMA, IL6ST, CLIC6, AKR7L, ALAD, CAT, YWHAB, CDC50A, FBLN1, HHIP, SERPING1, GDA, THY1, ARPC2, DIAPH1, SCARB2, AOC3, RAB6B, AMBP, GAPDH, LGALS3BP, EPS8L2, TPPP3, RAB31, F9, C1QC, ERAP1, PSMC3, C5AR1, SLCO4C1, YWHAQ, TPI1, GOT1, CLCA1, FLNA, SLC6A14, C4BPA, PLD3, GNAI3, CD5L, MUC4, DNAJA1, BPI, GNAI2, TAGLN3, ATP2B4, FGG, PON3, STOM, RNASE4, ITGA4, SPTBN1, ARHGDIB, EPS8L1, RHOB, PON1, NRAS, ATG3, SCGB1A1, EDIL3, OLFML3, RAB5C, S100A12, PLCD1, AP2A1, SLC39A8, RACK1, CYRIB, SLC4A1, EIF5A, SCPEP1, CTSC, SCIN, RPSA, ACTR2, PLEKHS1, PTPRJ, SRC, CYBB, IST1, MYO1G, ARF1, KCTD12, CRIP2, MVB12B, FAM171B, COPA, GNB2, THBS4, MST1, C1QA, TUBB3, HSPH1, F2, P2RX7, PYGB, CSRP1, SEC14L3, RPS16, MFGE8

Column: pone.0315743.s002.xlsx-Table_S5-Unnamed_2
Genes (502): CYBB, CACNA2D1, CHMP1B, RPS3, HABP2, SCN2A, PPIA, CAPS, CCT2, TXN, C8A, LDHB, FAM185A, SERPINF1, ACTN1, MVP, VCP, ATP13A5, RAN, YES1, CLTC, FN1, EPS8L2, RHOB, CFP, ITGAE, PLA2G7, PLS3, C7, ABHD14B, COPG1, NHERF2, H2BC26, PTK7, MTHFD1, LRG1, CHMP5, AHNAK, NHERF1, IDH1, LCP1, KRT33B, FLNA, FAM171B, LAMC1, ANXA4, CHI3L1, APOC3, TAGLN2, MUC4, CADM1, LGALS3BP, C3, PRDX6, RPS8, HSP90AA1, PSME2, AMBP, LTF, CHMP4B, PSMA5, ALPL, SERPINA3, S100A12, GAPDH, TCP1, FER1L6, ADGRE1, NUP210L, BSG, ATP2B1, NIBAN1, NPC2, HSPG2, RP2, YJU2B, PROC, FCN3, PSMB1, NECTIN3, EEF2, CLU, HSPA1A, CD44, RAB5C, PFKP, GSTO1, CLIC3, GNB2, LASP1, FGG, PGAM1, GFPT1, COL6A1, TF, FGA, AFM, COPA, GPD1L, TMSB4X, GDI2, ATP1A1, ALCAM, MYO1D, FTL, STOM, ITGB1, SFTPC, HPX, RARS1, AZGP1, SRI, BASP1, CD151, LY6G6C, RACK1, CD48, MUC1, CRISP2, FBP1, HSPB1, BCAM, APOH, MYO1C, ATP5F1B, PPP2R1A, AP1B1, THY1, F12, GANAB, ACTR2, SLC3A2, PRKAR2A, RNASE4, CHMP1A, TMC4, S100P, CAPG, EIF4A1, FBLN1, QSOX1, RDX, CLIC6, APOD, GPX2, RAB5B, AQP5, SERPIND1, PSME1, RAB11A, ITGAL, EFNA1, FCGBP, CP, PSMA1, RHOA, JCHAIN, BST2, GSN, MGAM, CSF1R, HBB, AGER, AHCY, PLTP, CAND1, RPL7, SNAP23, C4BPA, SELL, EPS8L1, SERPINF2, VDAC2, CAVIN1, C5, CLCA1, YWHAB, CD109, LAP3, NIBAN2, ALDH16A1, RPS4X, TUBA4A, ITIH1, SLC34A2, SOD1, PSMC2, RAB7A, CPNE2, MYL6, CTSZ, CLEC3B, GPRC5A, ATP1B1, APOM, ENO1, CPNE1, CCT8, SDCBP, CDH1, C6, PSMA3, CORO1A, TUBA1A, VNN1, VCL, PPL, VTN, LYN, RALB, RPL14, VCAN, PSMA2, EHD1, PSMB6, PTPN13, EHD4, SERPINC1, ITGAM, GGT1, MFGE8, CLIC1, TSG101, MSN, FOLR1, PLG, PLEC, CFL1, MYH9, BAIAP2, CTSB, ADGRF5, ITGAX, KNG1, PSMB9, ACTN4, PACSIN3, PSMB4, LAMP1, BLVRB, YWHAE, PSAP, CCT7, PGD, UBA1, GNA11, CLIC5, CHMP6, HSPA8, GNG5, CHMP2B, SFTPD, FGFBP1, CIB1, APOA4, ROS1, YWHAQ, S100A11, ALDH1A1, AGRN, AXL, RPS11, MYOF, S100A4, GNA13, PLCD1, LUM, CST3, WARS1, DERA, SIGLEC1, PSMA4, YWHAZ, RAB10, PRDX1, VIM, GNG10, ATRN, BANF1, PSMA7, DYNC1H1, NPEPPS, MYO1B, C9, ASS1, RETN, APOE, CRYM, ITIH4, SERPING1, NME2, HSP90B1, H6PD, ATP6V1B2, MYH14, STX7, VILL, LGALS3, VMO1, SLC11A2, TOLLIP, PITPNA, SOD3, PDCD6IP, ALB, NASP, GPM6A, PYCR3, RPS2, SERPINA6, RPL18, EZR, CFB, SERPINB1, TPPP3, CCT4, CYP2F1, LURAP1, OLFM4, ABR, C8B, FTH1, TTR, FCER1G, VAT1, TFF3, ECM1, USP5, A2M, TGM2, COL6A3, CD14, EVPL, A1BG, FABP5, EFEMP2, RBP4, AKR1B1, TKFC, RAB18, LCN2, ENPP3, PTPRJ, MUC5AC, ABI1, KPNB1, PLIN3, CD82, MFAP4, RPS27A, RARRES1, ITIH2, CD55, PEPD, EPCAM, NAPSA, SPP1, PLD3, CPB2, LDLR, TMPRSS2, ANXA5, G6PD, PRSS8, TSPAN8, IL1RAP, COL4A1, CAT, PROS1, ITGA7, P2RX7, C2, CAP1, KLKB1, ADGRE3, RALA, GLIPR2, GPRC5C, CFH, ITGB2, KCTD12, GNAS, TYMP, PON1, C1QA, SCGB1A1, FETUB, PLOD1, F2, B2M, PEBP1, SELENBP1, AGT, GNAI2, ACLY, C1QC, CTSC, UGP2, BAIAP2L1, CPVL, PCBP1, YWHAG, HRG, DPYSL2, SPTAN1, AOC3, EFEMP1, RAB8B, CD163, TFRC, ITGA4, GNA14, TMC5, CAPN2, APOB, SFTPB, PALS1, CD5L, VPS4A, ANXA11, ARRDC1, LDHA, ANXA3, RPS3A, SUSD2, ACTR3, GC, STXBP2, GOLM1, CFI, ATP6V1A, FGB, ANXA1, CHIT1, CAPN1, DNM2, TUBB, CNDP2, CFD, RPL7A, TALDO1, IST1, ALDH3B1, ATP6V1H, CCT3, MDH1, EHD2, PSMB2, CDC42, ICAM1, ATIC, PIGR, CNP, F11R, PFN1, LYZ, VTA1, C1R, PTPRC, ITGA5, VDAC1, HSP90AB1, PSMC6, SEC14L3, PSMB10, GNB1, BPIFA2, KRT1, RHOG, ANXA6, APOA1, IGF2R, MAN2B1, CALR, ADAM10, G6PC1, APOA2, PYGB, TLN1, DUOX1, MME, MYO1G, RPL4, TPI1, RAC1, ST13, ITGB7, ANXA7, ATP5F1A, TPP1, AHSG, GNAQ, CAPZB, SCIN, LRP1, PYGL, C1QB, CALM3, CYFIP2, IQGAP1, WDR1, CD36

Column: pone.0315743.s002.xlsx-Table_S7-Unnamed_1
Genes (50): FCGBP, CLCA1, SCGB1A1, SFTPD, TF, KNG1, FETUB, GSN, PRDX1, PIGR, CD109, HBB, CP, APOE, GC, AHSG, ANXA1, CFB, EZR, SFTPB, CLU, VNN1, TUBA1A, HSP90AA1, SERPIND1, CD5L, JCHAIN, A2M, PLG, F2, CFH, ITIH2, FGG, A1BG, ALB, C4BPA, APOH, LGALS3BP, LCP1, C1QB, C1QA, APOA1, SERPINC1, C3, HRG, HSPA8, C1QC, ALDH1A1, C5, FN1
